Paper: PMC8526592
Source: Rummagene, which extracts columns of genes from supplementary tables. Genes are given as human symbols even where the study used another organism, and not in the table's order.

Column: 41398_2021_Article_1664.nxml--Gene_Name
Caption: number of biologically interesting observations in our up-regulated Scz protein set list (see Table **2**)  43 Up-regulated proteins in Scz organoids (>0.5 Log2FC, p < 0.05)SLC2A3GSTA2PODXLKRT18AFPS100A10AHSGAPOMFGGFGBFGALIN28ASLC9A3R1APOA1SERPINB9SERPINA1APOETFS100A11APOC3EPCAMFN1APOA4PDLIM1LCP1TINAGL1TJP2SULT2A1HMGCS2SNAP23DSPAPOBELOAUTP14AFKBP11F11RARID3AOSBPL9REEP6ECHDC1SCDMETTL7BDPP4
Genes (43): AFP ELOA HMGCS2 TINAGL1 FN1 FGG DPP4 APOE REEP6 APOB ECHDC1 KRT18 AHSG LCP1 PODXL APOC3 SERPINA1 APOA4 SLC2A3 SNAP23 TMT1B SCD APOA1 S100A11 S100A10 FGB TJP2 ARID3A EPCAM GSTA2 DSP APOM FKBP11 LIN28A TF OSBPL9 UTP14A PDLIM1 NHERF1 SULT2A1 F11R FGA SERPINB9
